Paper: PMC12797399
Gene lists read by software from the paper's tables and supplementary files (Rummagene). Names were converted to human gene symbols, whatever the organism studied; row order is not kept.

Column: 12967_2025_Article_7511.nxml-Table_2-Unnamed_0; 12967_2025_Article_7511.nxml-Table_3-Urine_Collection_Months
Genes (10): MMP10 VEGFA SERPINE1 SERPINA1 MMP9 SDC1 CXCL8 ANG CA9 APOE
